Source: Rummagene, which extracts columns of genes from supplementary tables. Genes are given as human symbols even where the study used another organism, and not in the table's order.

Genes (126): CTSC, GAA, DNASE2, TPP1, TLR9, ACP5, LITAF, PSAP, NEU1, VPS39, NAAA, FUCA1, VMA22, RNF13, DRAM2, CAT, PRCP, SLC26A11, SPHK2, CYB561A3, MCOLN1, UNC93B1, NPC2, CTSS, CTSB, HEXA, USP4, CTSO, DPP7, SLC17A5, CLCN7, PDGFRB, MAN2B1, FYCO1, GUSB, ASS1, LIPA, NBR1, MANBA, IGF2R, TM9SF1, GM2A, USP5, USE1, NAPSA, NAGLU, DRAM1, CLN3, CTSF, ZNRF1, ACP2, LAPTM5, M6PR, CTSA, ADRB2, HEXB, HCK, VPS36, GALNS, RAB27A, TPCN2, VPS11, CD74, CST3, ASAH1, UVRAG, HLA-DRA, ATP13A2, UNC13D, NAGA, LMBRD1, TSPAN1, IDUA, CHID1, SLC15A3, ADA, TPCN1, CD63, SMPD1, GLB1, CTBS, ARSD, SLC36A1, VPS18, GLMP, PLA2G15, SIDT2, STS, CTSH, LAMP1, PIP4P1, RRAGA, CTSD, ARL8A, RRAGC, CLN5, GABARAP, RILP, HPS1, TMEM63A, ABCA2, RUBCN, PLBD2, CTSZ, HGSNAT, RPTOR, LDLR, GNS, VPS33B, HPSE, PLEKHF1, RAB7A, CTSK, SLC11A1, IDS, SGSH, TRIP10, HYAL2, ARSA, SLC29A3, RAB7B, LAMP2, CTNS, SLC48A1, SIAE, FNBP1
Column: 1471-2164-14-853-S8.xls-GSEA_Human-Lysosome
Caption: ‘lysosomal membrane’ and ‘lysosome’ (nominal p = 0; Figure 4B and C; Additional file **8**)  Additional file 8Correlation of Stat6 with lysosomal genes. (Worksheet 1, “Correl. Mouse”) Average expression correlations across 1,093 datasets were calculated between mouse Stat6 and genes represented on Mouse_430_2 arrays as described in the legend to Additional file 4. (Worksheet 2, “Correl. Human”) Average expression correlations across 1,122 datasets were calculated between human STAT6 and genes represented on HG_U133_Plus2 arrays as described in the legend to Additional file 4. (Worksheet 3, “GSEA Mouse”) The correlation-ranked gene list from Worksheet 1 was analyzed for GO term enrichment using the GSEA tool [57]. Gene set reference files in gene matrix transposed (gmt) format were generated by reformatting lists, downloaded from the AmiGO website, containing all mouse and human GO associations (all gene product types and data sources) [38]. Column J lists ‘leading-edge’ lysosomal genes as returned by GSEA; genes common to both the mouse and human leading edges are shown in red; leading-edge lysosomal genes bound by Stat6 according to reference [106] are boxed. (Worksheet 4, “GSEA Human”) The correlation-ranked gene list from Worksheet 2 was analyzed for GO term enrichment using the GSEA tool as in Worksheet 3. (Worksheet 5, “GOstats Mouse”) The 500 highest-ranking genes in Worksheet 1 were analyzed for GO term enrichment using a custom R script based on the Bioconductor GOstats package [41]. (Worksheet 6, “GOstats Human”) The 500 highest-ranking genes in Worksheet 2 were analyzed for GO term enrichment as in Worksheet 5  Click here for file

Genes (31): TSPAN1, SFTPB, ALDOB, KCNE2, TMEM74, SLC30A2, CHIT1, PSAPL1, CUBN, NPPA, LHCGR, DNASE2B, TLR9, SPACA3, SULT1C2, ATP6V0A4, SYT7, MARCHF3, ATP6V1B1, NOS1, DNASE1, AQP2, CPVL, CCKAR, MPO, ATP6V1E2, PCSK9, HYAL3, ATP6V1C2, RNASE1, KCNE1
Column: 1471-2164-14-853-S7.xls-Lyso_Cluster_1_Human-Reference_genes
Caption: each of these groups are often controlled collectively (Figure 2; Additional files 6 and **7**)  Additional file 7On each worksheet Column A lists lysosomal genes for the indicated cluster from Figure 2.Column C lists NCBI GEO accession numbers of Mouse430_2 or HG_U133_Plus2-based gene expression data series that had been selected based on a minimum average coefficient of correlation among the reference genes of 30%. Values in Column G represent average Pearson correlation coefficients calculated between the corresponding transcription factor in Column E and the reference genes from Column A across the data series listed in Column C. Column F indicates whether the gene encodes a DNA-binding protein according to GO annotations (GO:0003677). Transcription factor genes are listed according to correlation values in descending order  Click here for file

Genes (1869): SOX10, SSX5, ANKRD30A, STAT2, SMAD4, SSBP4, ZBTB11, USF1, ZNF488, MYPOP, DEK, TFCP2, GMEB1, HOXB13, TAF1B, ZNF462, PPARG, ASCL3, ILF3, ZNF225, MYF6, ANKRD1, SUPT6H, ZFP28, KLF15, ZSCAN18, EP400, NRL, KAT6B, BARD1, PAX2, ZNF283, IRF3, ZNF345, ZNF276, ELF1, TBXT, ZNF43, ZNF236, TBP, ZNF175, PRDM10, TARBP2, GFI1, MEF2D, TRIP13, H1-5, TCF25, ZNF557, GTF3C3, MSRB2, ZNF449, PBX1, TFPT, HDAC10, HOXC9, CSRNP3, KHDRBS2, KLF8, AIRE, SIX2, E2F3, CDX4, LDB1, ZNF311, ZNF17, ELK4, RBL1, RLF, ZNF501, APBB1, ELK3, JUND, GLI2, PRDM1, ZNF407, BAZ1A, SSRP1, ZKSCAN3, ZBTB32, ZBTB38, ZNF223, ZNF140, CREBZF, ZNF302, NEUROD6, ZFP36L2, MAF1, RUVBL2, RFX2, NCOA2, POLR2L, PHF21A, CRTC1, XPC, GCFC2, ZKSCAN1, POU5F1B, HOXC6, NKX6-1, ZFP41, JARID2, HOXA5, DLX5, TRIM22, GATAD2B, SIM1, SOX3, BCLAF1, ASH1L, GCM1, POLR2H, NFIL3, GATA6, PQBP1, OLIG1, NPM1, PTGER3, SIX3, THAP7, POGK, HOXA1, SP4, SCMH1, CHD5, HDAC1, TCEA1, TRIP6, HAX1, LIMD1, SAFB2, TLE1, MKX, GRHL2, ZHX2, CHD7, INSM1, MYB, SCAF8, ZNF267, KLF7, SOX18, HES6, ZC3H8, TCF7L1, FXR1, ILF2, TEAD4, PPAN, MSL3, USF2, NMI, SETBP1, INSM2, NFATC1, ZNF573, FOXR1, GLI1, PRDM16, DIDO1, ZZZ3, HELZ, HOXB2, POU2F2, IRF2BP1, NCOR1, ZNF215, TBX21, CTNNBIP1, THRAP3, DDX54, ZNF713, OTX1, ZNF239, RELA, YEATS2, PHF8, DMRTC2, ZMYND11, ATF6, SNAPC5, RBM14, MDM4, MXD1, ZNF141, ZNF138, CHURC1, FOXD3, ZNF589, PRDM4, BRD1, TAF10, ZNF564, ZNF473, ZNF208, ZNF90, GABPA, HOXA4, BTF3, EBF1, ZNF671, PLRG1, BRIP1, BCL3, ZSCAN16, TP53BP1, PHF3, REXO4, HOXB5, FUBP1, CRX, TAF1C, H1-2, TFDP3, ZFPM2, ZSCAN21, MIS18BP1, ARHGAP35, SIRT7, SIRT3, KLF1, ZNF554, ZNF282, TRIP4, BCL6B, PML, ZFP91, ZNF205, POU1F1, ZNF16, CARF, NSMCE3, ZNF426, H1-4, ZNF490, ZNF558, TCOF1, NANOG, BCL6, ZNF74, KLF11, NOTCH2, ZNF341, EWSR1, CREB3L1, HIRA, CHAF1A, EHMT2, EEF1A1, SOX15, PHF6, HIPK2, SIX4, TCEA3, ASB4, ANKRD45, ONECUT3, SPOCD1, POLR2E, ZNF174, MCM2, TAL1, ZBTB7B, PHF21B, PITX1, AFF1, ALX1, KLF13, TCERG1, FOXG1, SIRT5, MYCL, ZNF76, NEUROD4, NFE2, LMO2, ZFP2, ZDHHC7, HIF3A, ASB1, POLR2C, TAF1A, RFC1, PROP1, NFKB2, ING2, TCF3, E2F5, ZSCAN31, YTHDC1, LHX8, TFDP2, MCM4, HNF1A, NCOA1, HIVEP2, JMY, TAF7, MEF2C, PLAG1, TP63, POLR2J2, PAX6, PER1, RAX, ZXDA, MED8, JADE2, FOXS1, GTF2H4, RBPJ, ST18, ZNF708, CSRNP2, CRABP2, ZNF438, ZNF358, ERCC3, ZNF555, ZNF263, GLIS2, ZKSCAN5, ESRRA, ZNF419, MNX1, BRWD1, DLX6, PER2, ZNF101, HTATIP2, ECD, RUVBL1, DACH2, ZNF264, TTF2, CIAO1, ZSCAN5A, WBP11, RORA, ZNF160, ZNF480, NCOR2, HINFP, GAS7, ASB9, EBF2, MATR3, NOLC1, GTF2A2, GTF3C4, TBX5, ZNF155, RBM15B, FOXP1, LMX1B, HEY2, MRTFB, ZSCAN26, SALL1, UBP1, ZNF91, DLX1, NHLH2, H1-0, ZNF606, NPM2, NR5A2, ZNF514, ASB6, ZNF92, BDP1, GPBP1, ZBTB5, MIXL1, HIF1A, ZNF596, LYL1, NELFCD, FOXP4, GTF2B, MYBBP1A, OTP, ZNF45, ZNF559, TRIM24, NKX3-2, ZNF550, YBX1, ZNF577, HOXD1, PAX9, OVOL2, CTBP1, TBL1X, NKX2-2, ELL2, IRF6, SNAPC2, MEIS3, POLR3K, CASZ1, ZNF23, NR3C1, SMAD2, FOXC2, ANKRD7, RAX2, BARHL1, DAZAP2, RB1, SOHLH1, BHLHE41, OLIG3, EN1, FOSL1, ZBTB34, ZSCAN23, NR1H4, EP300, FOXA1, ZNF75A, NR2F2, PBXIP1, ZNF80, ZNF655, PKNOX2, ZFP36L1, HNRNPAB, AR, MEOX2, POLR2F, PWP1, ZNF510, HCFC1, PRDM8, ZNF134, RHOXF1, LMO4, KHSRP, ZNF30, HHEX, CTNNB1, L3MBTL4, ZNF444, PCGF2, NR1H3, FOXA2, ZNF319, HDAC11, BRD7, CSRP2, SNAI3, RARA, ING5, TSHZ1, RAD51, SP140, NKX2-8, SAP18, ZIC2, GATA5, SUB1, MAF, HBP1, PA2G4, HDAC5, BRF1, MMP14, SPEN, TRIM25, MAZ, NFYA, ZNF491, FBXW7, MAFF, PPARD, POU2F3, ASB11, ZNF256, SMARCAD1, RORC, ZNF350, DPF1, KCNIP3, HMGB4, CBL, RBM15, RAI14, PROX1, ZNF507, TOX, NFIB, NOTCH3, MSX2, HSF2BP, ZBTB1, ARID3A, SCAND3, MLXIP, IRX1, ZNF70, DAXX, WNT5A, ZNF143, MYBL1, ZNF395, NIFK, TULP4, ANKZF1, IRF1, ZNF212, PYGO2, UTF1, ZBTB14, ZNF615, SNAPC1, ZNF254, ZNF148, ZNF229, ZFP57, DEDD, SP3, SOX12, NKD2, TFCP2L1, TCF12, DLX4, CERS6, LCOR, SOX8, ZNF639, ZNF335, ZNF709, ANKRD10, MYOD1, ZNF641, ZFHX2, GTF2H2, SOX21, HMX1, TFE3, CERS5, ZSCAN30, RFX3, RCAN1, POLR3H, ZNF33B, HES2, ZNF334, MYOG, THRA, TSC22D3, DCP1A, TAF6L, UPF1, CREBL2, GTF2F1, HOXB1, NELFB, PRDM9, SLF1, ZNF3, KCNH8, H2BC15, SOX7, ZSCAN1, FOXN2, ZNF275, ZNF2, SLC26A3, DDB1, GTF2H3, ZSCAN29, WDHD1, GFI1B, PHTF1, GTF2H1, MED1, VDR, KLF14, FBXO7, ESR1, ANKRD2, ZNF383, PAX1, POLR2D, ESR2, BACH2, YY1, NFX1, ZIC5, APC, TBX1, TBX2, ZNF114, TFEB, ASCC2, PTTG1, ZNF442, PHB2, ZNF83, FUS, JUNB, TFDP1, POLR1H, ZNF875, TFAP2A, POLR2K, IKZF1, ZNF35, EN2, TCF7L2, ZNF479, KLF12, SREBF2, NELFA, ZNF570, PHOX2A, NR3C2, ZHX3, HOXC8, EHF, MCM7, ZNF195, DDIT3, LHX4, POLR2J, ZNF417, ZBTB6, RXRG, SSBP3, RFXAP, EIF5B, NOTCH1, DNMT1, ZNF467, PTH, RUNX3, ATRX, ZNF250, LHX2, FCMR, PTMA, KLF4, CTCF, SSB, MXD4, ZNF592, MSC, NR1D2, RFX4, CREB3L4, TOE1, SNAI1, ZNF581, LMO1, GATA1, ZNF32, SAP30, SRCAP, ZFP64, POLR3C, ZNF41, ZNF540, ZNF486, E2F1, KDM5B, TIAL1, ZNF34, ARID3B, ZNF189, NSD3, EPC1, DEAF1, RYBP, IRX5, ZFP37, ATF4, NFE2L2, MYC, NFIC, HOXD11, LHX3, SUPT4H1, NSD1, ZNF177, IVNS1ABP, NEUROD1, TAF9, SCML2, GSC2, DHX38, IRF5, ABTB1, ZDHHC13, HMGB3, GABPB1, BAZ2B, TCFL5, PIAS1, RFX5, EIF2AK2, ZSCAN4, ZNF707, ZBTB35, SATB1, GTF3C2, JUN, ZNF257, ZNF93, ZNF546, MCM8, NFKBIB, BBX, RFX1, ARNT2, LZTS1, HOXD9, DNMT3A, MED12, CLOCK, JADE3, SPDEF, NFKB1, RXRA, GSX2, TEF, SSX3, FOXP3, PYGO1, MCM3, TBX19, PRRX1, PRDM6, MEIS2, FHL5, ZNF14, ZFP36, MYT1, PRP4K, GLIS1, ZNF571, MAML1, NFATC4, TAX1BP3, NR4A2, ZNF519, H2BC5, ZNF75D, HOXD3, STAT4, ZFHX4, RING1, EBF3, ZSCAN12, MED4, SHPRH, ENO1, IRF8, MYEF2, FLI1, HMGN4, HOXD13, ZNF451, ZNF200, SF1, KAT6A, NR2E3, SNAPC3, NFKBIZ, ARNT, HSF5, NR0B1, HOXD10, ZNF599, TLX2, ZNF268, ZNF496, WWTR1, E2F8, ESX1, MAML3, DMRT3, SKIL, VAV1, NONO, HMGN2, ATF5, FOXO3, TOB1, SALL3, ALX3, ZNF354B, SIX6, MEIS1, SNW1, ZNF408, IKBKG, ETV1, E2F7, BATF3, ASB3, RFXANK, ELOC, ZNF613, SOX30, TAF5, ID1, ZNF644, TLE4, FHL2, SIM2, CREB3, LDB2, CALCOCO1, FUBP3, BUD31, NEUROG1, MYCBP, HMBOX1, MLLT3, BZW1, NEUROG3, ZBTB26, NEUROG2, ZNF440, ZNF273, SAP30BP, SMARCA1, DMRTB1, ANKS3, GTF2E1, ZNF25, FMR1, KLF5, TGIF2LY, ZNF688, TAF6, E2F4, ZNF79, PCBD1, RBBP8NL, TAF4, RUNX1, ZNF567, ZNF324, TAF1, ZNF646, BMAL2, L3MBTL1, FOXK1, NPAS1, HOXD4, ISX, BTG2, ZNF24, CSRP3, SOX14, NHLH1, PMS1, ANKRD53, PAX7, ZNF100, ZBTB22, DTX1, NPAS3, CBFB, MTF2, SNAI2, KLF3, TLX3, SLA2, ASB8, PLAGL1, IRF9, CREB1, ING4, SRRM1, MTA2, BRPF3, NCOA5, MLXIPL, ZBTB39, EOMES, ZNF670, BRDT, ERG, SMAD3, ZNF281, TBX4, POU2AF1, ZNF184, MAX, ERCC2, CREBRF, HSBP1, PARN, ZNF180, HMGB1, MYOCD, RAI1, ECSIT, TBC1D2B, ZNF551, HOPX, ZNF214, ASB10, E4F1, CRAMP1, H1-10, ZNF222, OVOL1, NEIL2, ASCC3, ZBTB48, NFKBIL1, HR, ATF6B, ZIM3, ZBTB33, AFF3, NRIP1, ESRRB, MBD2, RNF6, FOXO1, THRB, CIRSR, PRRX2, ZKSCAN7, XBP1, HESX1, NFE2L3, ZNF649, KRABD4, SCRT1, MITF, SSBP2, KAT7, ZNF627, ZNF133, HIC1, ZNF626, COIL, ZNF436, VENTX, TRERF1, ZNF566, SUZ12, MPLKIP, PHF19, TBPL1, ASCL2, HDAC2, MXD3, POU3F4, NKX2-3, TCF15, SOX13, STAT1, FOXJ2, JDP2, EVX1, EMX2, CHD8, MLLT1, SLC2A4RG, SPO11, H1-6, TP73, ZNF136, ZNF410, ELF5, MLLT6, POLR2A, HOXB3, SUPT7L, POLR1C, RBBP7, TLX1, ZNF443, ZNF251, NAP1L4, TFEC, TRIM16, ATF3, PHOX2B, ZSCAN32, NFRKB, DMTF1, TIMELESS, NR1I2, AHCTF1, SS18L1, CREM, HES7, ZNF675, ZNF549, ELK1, TRIM21, TCEA2, ANKEF1, HOXA2, PBX2, ELAVL2, NAP1L2, ZBTB3, RBMX, PAX3, ELOB, ANKRD6, HIC2, DENND4A, GATA4, ZNF221, ONECUT2, IRX3, PHF10, PPARA, ZNF18, GZF1, TSC22D4, FOXJ3, FBXL19, ZFP1, NR2C1, KLF9, ZNF560, ABL1, TCEANC2, PRDM13, ZNF653, ESRRG, RNF141, XRCC3, CBX6, H1-3, ZBTB16, DDB2, ZSCAN22, YBX2, PURA, RNPS1, ZBTB37, ZNF432, MYCN, ZNF669, RELB, SIN3A, PAPOLA, CNTRL, ZNF347, TBX15, ANKRA2, EYA3, POU5F2, ISL2, CRY1, BATF2, TBR1, CENPB, ZNF593, GSX1, PARP1, NRF1, CNBP, ZNF202, CREG1, ZNF563, SALL2, POU6F1, MECOM, SUPT5H, ZNF165, ZNF430, ZFPM1, MEOX1, MAFG, TBX10, ZNF33A, STAT6, ZNF367, CNOT2, PIAS3, MBD1, ZNF397, ZNF502, ZNF394, ZNF10, HOXB4, POLR1E, ZNF556, SFPQ, HLX, GTF2A1, SUPT16H, NKX3-1, PHF20, NR5A1, MBD3L1, BRCA1, DDX20, PFDN1, XAB2, GRHL1, TCF4, ZGPAT, ETV4, ETV6, VGLL2, ZRANB2, POU2F1, GTF3C5, POLR1D, TP53, TARDBP, ZNF211, ZSCAN25, DEDD2, MEF2A, BOLA1, GLMP, ADNP, KMT2A, ZNF213, ZDHHC16, ZNF446, SP8, XRCC5, SMAD6, TCEAL1, GCM2, MLLT10, SUPT3H, POU4F2, POLR2G, FOXJ1, CEBPB, INTS12, AHR, TRIB3, ZIC1, BHLHE40, POU3F1, ZDHHC21, SPZ1, ZNF584, ZNF253, ZBTB10, ZNF169, ZNF326, SMAD9, SOX1, RXRB, WT1, TBX3, ZNF337, TFAP4, CEBPD, CHD4, TEAD1, MED31, SIN3B, HOXC4, ID2, NR2F1, RBCK1, RUNX2, ETV5, SALL4, FOXO4, ARX, POLR3D, MNT, H2BC3, CBX8, ARID1A, EGR3, HDAC4, POLR1A, HLF, ZNF317, ZNF384, RERE, FOXD2, URI1, CNOT3, KDM1A, FOXL1, TAF12, SMARCB1, SATB2, PAPOLG, TBX18, TRIM32, DBP, ZBTB25, ZNF7, PBX3, CREB3L3, ELOA2, IKZF3, MYBL2, KHDRBS1, ZBTB12, HNF4G, CEBPA, ZKSCAN8, KLF17, ZNF44, HOXC13, ZNF300, GATAD2A, LMX1A, PAPOLB, FOXH1, NAB2, SOX9, ZBTB21, ZNF224, RARG, CIITA, UBN1, ZNF396, CEBPZ, NR4A3, HOXA10, DNMT3L, PRDM12, HDX, FOXL2, SOX17, ARID4A, KMT2C, TAF5L, ZFPL1, SIRT1, VAX2, CREB5, EZH1, POU6F2, GRHL3, MTF1, SHOX2, NELFE, ZNF544, TRIP11, ONECUT1, FEV, TLE5, LEF1, FOXR2, HOXB6, TSG101, FOXI1, TLE3, FOXP2, UBTF, ZGLP1, ZNF471, MCM5, ZNF266, HNF4A, BATF, SP7, CSDE1, ZNF500, JMJD1C, EZH2, RORB, DR1, ZHX1, BRD8, DACH1, FOXN1, YBX3, PRDM7, POLR3B, TWIST2, ETV3, ZNF404, SMARCC2, TRPS1, TADA2A, ZNF219, CAVIN1, STAT5A, ZNF343, DLX2, HOXC10, IGHMBP2, REL, SMARCD3, ELF2, ZNF568, ZNF354A, CUX2, NAP1L3, CEBPG, SMARCA5, EYA4, CITED2, GSC, ATF7IP, FOXD1, ARID4B, CUX1, ZFHX3, NFYC, PAXBP1, NRBF2, CTCFL, CBFA2T2, PHF1, ZNF624, SRY, ZNF513, ASCL1, HOXA7, JADE1, NR0B2, PHF14, FOXC1, ZBTB43, DMRT1, RBAK, DMRT2, TFAP2D, TNFAIP3, JRK, SERTAD3, ZNF423, PPARGC1A, ZNF441, BTAF1, ZNF493, L3MBTL3, NPAT, TBX20, ESPL1, PIAS4, ZKSCAN4, POLR3E, MYNN, CNOT7, TIGD4, HDAC9, FOXN3, TARBP1, XRCC6, FIGLA, SEC14L2, ZNF304, ZNF154, NOCT, NOTCH4, PURB, PCGF6, NR1I3, ETV7, CNOT8, TSHZ3, NFATC3, ELOA, TSC22D1, ZFX, ZBTB40, NDN, ZNF197, FOXB1, PDCD11, GATAD1, ZNF354C, FOXM1, VSX1, CREB3L2, ZNF248, DMAP1, CSRNP1, ZIC3, MED6, ZNF398, TRRAP, UHRF1, TRIM29, SMAD1, SPIC, PEG3, TAF9B, MCM6, EHMT1, GBX2, SOX4, PRDM14, IRF7, CBX4, ZNF547, IRX2, ZNF700, ZNF416, ASXL1, EED, ZNF230, NCOA4, ZNF512, ZBTB7A, APEX1, ZNF146, LZTR1, ZNF583, ID4, H2BC9, ZNF580, NR1H2, RARB, RAD51B, AEBP2, TCF20, ZEB1, TCF21, SLC30A9, MESP2, CHD2, HIVEP1, ZNF524, GATA2, CBX7, CNOT6L, LHX5, RNF14, FOS, CREBBP, ANKRD22, ZFP30, NFKBIA, POLR3A, HOXA6, EGR1, ZNF747, TAF1L, TFAP2C, ZNF12, PDLIM1, ETS1, FOXQ1, ZNF483, H2BC11, L3MBTL2, POU4F3, SMARCD1, SMAD5, ZNF117, CDX2, ZNF85, TEAD2, DDX5, HSF1, POLR2I, STAT5B, MTA3, MGA, SIRT2, NKX2-5, IRX4, HAND1, HOXB9, ZNF333, MYRF, TLE2, EYA2, NKX6-3, CDKN2A, BRPF1, PRDM2, PHF5A, LRRFIP1, ASB15, HSF2, SNRPB, GMEB2, ISL1, POU3F2, ZDHHC6, FANK1, SREBF1, HMG20A, PIR, DRAP1, ZDHHC2, SAFB, SMARCE1, ZNF366, TLE6, SSX1, ZNF207, GON4L, ZNF638, SKI, BLZF1, ZNF689, SERTAD2, CAPN15, NFXL1, ZNF420, NR2F6, HSF4, MESP1, IFI16, TBC1D22A, FOXF2, ZFP62, ZSCAN2, MRTFA, SOX6, EMX1, SND1, HES1, HDGF, MEN1, FXR2, NFAT5, MNDA, ELF4, EGR2, HOXC5, PIAS2, ZNF37A, ZNF677, TRIM15, WWP1, PER3, HMGN1, GTF2IRD1, LHX1, HOXA11, ZNF578, HEYL, PHF7, ALYREF, MSX1, HMX2, EAF1, AFF4, RGS14, COPS5, SRF, PHF23, SCML1, KMT2E, PAWR, FOSL2, SPI1, ZNF124, HEXIM1, ATF2, TGFB1I1, BCOR, ING3, ZNF287, SPIB, SERTAD1, NEUROD2, KLF2, IKBKB, TRIM28, ZFP90, ZNF81, ZNF274, TBX22, GTF3C1, DPF2, GLIS3, ZEB2, ASH2L, AEBP1, ZSCAN20, PHF12, HOXB7, PAX5, TOPORS, KDM5A, FOXE3, CBX3, ZNF623, HOXC11, FOXE1, ZNF292, HOXC12, TCF7, H2BC21, TRIM5, FOSB, FOXN4, PPARGC1B, MAFB, MZF1, ZNF597, GATA3, NFYB, VHL, ZNF135, NCOA6, HOXA13, NPAS2, TGIF2, ABT1, CTDSPL, HMGA1, HDAC3, HOXD12, ZNF445, IRF4, BMAL1, LHX9, ATF1, ZNF382, CDC5L, TRIM33, ZNF157, ZNF469, ZFP42, KLF6, CITED4, ABTB3, ELF3, ZNF77, BCL11B, COPS2, CTDP1, EPAS1, FOXK2, ZNF226, RUNX1T1, BTG1, OTX2, PRDM5, TSHZ2, MLX, SMARCA2, E2F6, RCOR2, TFAM, TGIF1, SCAND1, SNIP1, PDX1, ZSCAN10, DLX3, EDF1, PSIP1, CERS2, TEAD3, ZXDC, DMRTA1, PAX8, ANKRD33, ERF, TOP2B, ANKRD49, GTF3A, RBPJL, LMO3, ZNF235, NOBOX, CDX1, STAT3, ZDHHC9, CTNNBL1, ZNF142, ZNF277, GTF2F2, RNF2, YAF2, MYT1L, BACH1, HOXB8, CERS3, PCBD2, BAZ1B, ZNF595, SMARCA4, SHOX, NR6A1, PITX3, NR2C2, TULP3, RBM7, VGLL1, KLF10, SIX1, ZKSCAN2, MBD3, YAP1, CXXC1, TSC22D2, TAF13, PBX4, ZDHHC15, ALX4, POU4F1, ATM, BIN1, RBL2, ZNF611, C1D, ZBTB2, HCLS1, NFIA, TFAP2E, ZNF610, ZNF565, BRCA2, CRY2, RREB1, NSD2, SP100, PKNOX1, ZBTB17, PDLIM4, SOX2, BCL11A, ZNF71, POLR3F, PLAGL2, ZSCAN9, PAX4, MXI1, GTF2E2, IKZF4, SNRPD1, RBBP4, NR4A1, PHF13, LHX6, ZFP69B, TBX6, TRIM31, DAB2, CITED1, LBX1, DIP2C, ING1, ERCC8, FOXA3, HIVEP3, ARID1B, ZNF227, PGR, ID3, SNAPC4, TCF19, CNOT4, KLF16, DPF3, ZNF585A, POU3F3, NKX2-1, ZNHIT3, SMURF2, KNTC1, APBB2, YEATS4, FOXF1, TAF4B, SOX11, ARID5B, HNF1B, HEY1, ETV2, SMYD1, CNOT6, STRN3, CEBPE, ZNF439, PNN, SP110, MYF5, SOX5, ADNP2, REST, SIRT4, HMG20B, NCOA3, CHD1, TMF1, CBFA2T3, SUFU, GLI3, ZNF84, MECP2, ZNF8, ZNF232, RAD54B, ATOH1, ZNF19, E2F2, RNF4, GTF2I, AIP, ZNF582, SFMBT1, TWIST1, ZDHHC1, PHF2, MAFK, NFE2L1, ZNF22, SP2, ZNF331, ZNF132, TADA3, ZNF586, OLIG2, TFAP2B, EGR4, ZBTB18, HIF1AN, HABP4, HOXA3, PREB, HDAC8, NFIX, HELZ2, IRF2, ASB12, TONSL, SUV39H2, ZNF418, HMGA2, ASCC1, ZNF587, PGBD1, ETS2, TAF11, CIC, MAP3K7CL, SMARCC1, SIX5, POLR1B, CSDC2, HMGN3, ZNFX1, NFATC2, SMAD7, PITX2, CERS4, HTATSF1, SMARCD2, HES4, BARX2, BARX1, ZBTB20, TAL2, NR2E1, DOT1L, DMBX1, POLR2B, ATF7, HOXD8, TAF15, ANKS1A, BNC1, HMGB2, MTA1, SP1, ELL, NAB1, ZNF217, ZBTB24
Column: 1471-2164-14-853-S7.xls-Lyso_Cluster_1_Human-Gene_Symbol; 1471-2164-14-853-S7.xls-Lyso_Cluster_2_Human-Gene_Symbol; 1471-2164-14-853-S7.xls-Lyso_Cluster_3_Human-Gene_Symbol

Genes (36): GGH, ATP6V1G1, ATP6AP2, ARL8B, ATP6V1D, ATP6V1B2, VAMP7, PIP4P2, ATP6V1C1, RAB14, IDS, LAPTM4A, M6PR, LAMP2, RNF13, SCPEP1, CTSO, OSTM1, CAT, ATP6V1A, BCL10, RRAGC, AGA, PON2, CTBS, ERAP1, NBR1, ZNRF2, SNAP23, CD164, VPS4B, ATP6V1H, CLN5, HSPA13, LMBRD1, MARCHF8
Column: 1471-2164-14-853-S7.xls-Lyso_Cluster_2_Human-Reference_genes

Genes (114): CTSH, SRGN, PPT1, POFUT1, VPS33A, LAMTOR2, SLC2A8, SMPD1, DPP7, PPT2, TPP1, PLOD1, TMEM63A, ABCA3, CTSA, UNC93B1, FUCA2, IGF2R, GALNS, CTSZ, GM2A, CYB561A3, SLC17A5, PSAP, MYO7A, SMPDL3A, VPS11, LIPA, GLA, CHID1, GALC, VPS39, CTSD, GLB1, CTNS, ASAH1, SLC15A4, ITM2C, SLC36A1, SPHK2, LGMN, LAPTM5, CLCN7, CTSB, SIAE, NCSTN, ATP6V0A1, ATP6V0D1, ATP13A2, FUCA1, PLA2G15, SCARB2, PRCP, ACP2, STXBP2, TMEM9, NAAA, HPSE, CLN3, HGSNAT, MAN2B1, CST3, SGSH, HEXB, MCOLN1, CTSF, CTSC, PSEN1, ACP5, PCYOX1, ARSB, BTD, GAA, ABCA2, NPC2, VPS18, NPC1, ARL8A, ARSA, MANBA, SLC29A3, PLD3, ATP6AP1, SIDT2, POFUT2, NAGA, CTSK, LITAF, ATP6V0A2, LAMP1, CTSS, TM9SF1, MAN2B2, ENTPD4, GUSB, IDUA, SLC48A1, NEU1, SLC26A11, ATP6V0C, PNPLA7, ATP6V1F, ATP6V1E1, SLC11A1, UVRAG, GNS, GABARAP, SLC15A3, PIP4P1, CD74, HEXA, USE1, TMEM192, NAGLU
Column: 1471-2164-14-853-S7.xls-Lyso_Cluster_3_Human-Reference_genes

Paper: PMC3880092
